Paper: PMC10352173
Gene lists read by software from the paper's tables and supplementary files (Rummagene). Names were converted to human gene symbols, whatever the organism studied; row order is not kept.

Column: 12033_2022_Article_623.pdf-2-Table_1_The_genes_for_independent_prognostic_selected_by_multivariate_Cox_regression_analysis_p_0_01_
Genes (34): ABCB9, ACAA1, AEBP1, ARF5, ARHGAP26, CIBAR1, CYP2C19, DDAH1, DENND4C, DKC1, DOCK10, DYNC1I1, ELOVL7, EXTL3, FLII, GGH, KL, KLF4, KNTC1, LAPTM4B, MCM5, MPC1, NEDD4, NEK3, NLRP1, NUDT21, OR1J2, PAQR3, PDLIM1, PFKM, PITPNC1, PLOD3, TMEM237, TPGS2

Column: 12033_2022_Article_623.pdf-3-Table_1_continued_
Genes (13): PNMA1, PRRT3, REXO2, RFC4, SEZ6L2, SIAH2, SLC40A1, SNRPE, TMEM38B, TXNDC9, ZFP1, ZWILCH, ZYX
